Paper: PMC12217696
Source: Rummagene, which extracts columns of genes from supplementary tables. Genes are given as human symbols even where the study used another organism, and not in the table's order.

Column: 41598_2025_8893_MOESM1_ESM.xlsx-Sheet1-MDRGs
Genes (707): IBA57, KMT2C, VDAC1, LIAS, CNR2, CDK5R1, TUBB4A, SLC19A3, OXA1L, QRSL1, MAPK10, NMNAT2, ACTN2, MMUT, PITRM1, CBS, PRKAA2, KIF5B, FTO, NAXE, COXFA4, MRPS14, HARS2, PDP1, TRMT10C, UQCRC1, CS, ZNHIT1, PLA2G2A, GCLC, C1QTNF9, LARS2, BOLA3, SQSTM1, HMGA1, SIRT5, ETHE1, CXCL8, IL6, COQ4, ALKBH1, ZC3H10, LETM1, HNRNPA2B1, MUC2, TXNRD1, ATP5PO, EPHA3, SP1, HMOX1, CISD1, LYRM1, NDUFAF4, SOD2, IL1B, DDHD1, CDKN1A, POLRMT, PID1, NPR3, AP4M1, AIM2, SHC1, ATP5F1A, IMMT, NLRP3, HMGCR, MRPS22, DOC2B, MTERF2, P2RX7, YARS2, BAX, SEPSECS, MAT1A, TP53, COA8, DNAJA3, RARS2, AKT1, BRAT1, MT-ND3, TFB1M, NDUFAF1, CASP12, TAFAZZIN, COX10, PDK1, MTERF1, CKM, SOD1, GLRX5, MMP9, FLAD1, CHCHD10, FAM3A, PRDM16, FAH, ACACA, MACF1, UQCRC2, MRPS16, SDHA, ETFDH, AASS, PSME4, NRIP1, TRAF2, TMEM70, CDKN2A, ATF6, SUCLA2, FARS2, MAP1B, DES, PMPCB, MAP2K1, EIF2AK3, GFAP, EIF2AK2, THBS1, PARK7, TERT, COQ6, COA3, SP2, CFLAR, TRPA1, PCK2, GFM1, DECR1, JUN, MST1, CYC1, MT-ND4L, HSD17B10, PRICKLE3, TDP1, PINK1, WNT2B, CGB5, UBE2D2, DARS2, WARS2, CTSB, RAC2, GBA1, NUDT1, STK11, SLC25A42, BCAP31, SCO1, FASTKD2, ITM2B, NAMPT, PRKAB1, DNAJC30, SNCA, SOX9, ABCA1, ACO2, PPARGC1A, TNFRSF1A, PTEN, MFN2, TMEM126B, TRAP1, EXOSC3, RRM2B, FLVCR1, COX4I1, LIG3, PLEC, NOS3, MT-CO1, MT-ND2, PPRC1, UCP2, TK2, PPID, IL17A, MIEF2, RAI1, KEAP1, OGG1, POLG, SESN2, TWNK, BCL2L11, CIAO3, DNM1L, TPI1, GSK3B, GYS1, MAP3K5, TRPM2, NFE2L2, CLEC4A, MICOS13, ISCA2, CD47, NR1H2, GSTK1, NR2F2, TXN, PDSS1, TRIT1, GDAP1, EGR2, TEFM, TOMM40, CTNNBIP1, PRICKLE2, PYURF, GABPA, MMAB, SNCAIP, LDB3, NDUFA13, SPG11, SLC25A20, BCS1L, PLA2G4A, APOE, TRIB1, OMA1, STK4, UBQLN2, NDUFA12, RNASEH1, FMR1, SDHB, PCCB, UBA52, ERLIN2, FXN, ZFYVE26, SULT4A1, BRAF, COQ5, FOXD3, ENDOG, PPARG, COX5A, SIRT3, EDAR, TUBB4B, NQO1, VPS35, CROT, OTC, NGF, GOT1, COX14, SBF1, GPR55, BIRC5, SCD, WFS1, PRIMPOL, INS, NIPA1, AP4E1, SLC25A10, SLC25A14, NDUFA9, TOP3A, PARL, DUSP1, RCAN1, PGAM5, PET100, CDK5, PSMD10, MT-CO2, STAT3, MPC2, MRPS2, ACTN3, NDUFS8, ITGB5, NDUFA11, MT-CO3, SFXN4, MFF, HUWE1, ACLY, NOL3, MSTO1, PPP2R2B, BCL2, ISCA1, GOLPH3, TIMM44, FGF2, NEU1, ALDH2, MAPK3, HMBS, GCK, COQ7, CASP8, NFU1, GOT2, HIF1A, CFTR, COL6A1, XIAP, MICOS10, BMAL1, RMND1, S100A7, MTOR, C1QBP, PABPN1, MTX2, ZNF205, COX6A2, NPPA, FOXO3, CAPN10, BAK1, CAV1, ROS1, CEBPB, SLC12A2, MT-ND6, SACS, PLK2, IAPP, SIRT1, ULK1, LONP1, FAS, TGFB1, CARS2, CYP1B1, LYRM4, NDUFC2, PON2, ALDOA, IGF1R, NDUFS1, NDUFAF2, MAOB, ST3GAL5, LOXHD1, SPG7, BOLA1, MDH1, MRPS7, AKR1A1, NBR1, RELA, MPV17L, PLA2G6, LIN28A, PRDX3, DUX4, PANK2, PDSS2, GFER, PKLR, TIMM50, TFAM, GSTA2, SLC25A12, ERN1, TOP1MT, TMEM126A, EIF2A, UQCC2, MRPL39, HTT, BDNF, AREG, GRSF1, NARS2, DYSF, ETFA, NDUFA1, UCP3, AP4B1, NDUFB11, BCL2L1, CHCHD2, MPV17, ERAL1, TACO1, PET117, NDUFS2, HSPA9, GSTA4, MTFMT, TRPV1, PPARA, TUFM, GDF15, RIPK3, FUS, NDUFAF8, MT-ND5, UCP1, CKMT1B, POLG2, MT-ND1, MIEF1, CEBPA, NDUFAF5, PSEN1, MAPK1, GPR39, FGF21, NDUFB3, LYRM7, TRAF6, TLR3, CASP1, FASN, CAT, FOXO1, NDUFA6, TIMMDC1, BRD1, FBP1, COX5B, NOX1, GCSH, SLC25A24, KARS1, IGF1, POMK, CFAP410, HMGA2, ABL1, GPD1, TARDBP, PTGS2, UBE3A, CSF2RB, PLP1, RANBP2, TUG1, CKB, SLPI, PSMB9, TNFSF10, UBE2D3, NR5A1, CCL27, SLC5A1, AIFM1, MRM2, PRDX6, SDHD, TRMT5, COX15, VDR, MDH2, TTC19, ACAD9, SERAC1, OCRL, EARS2, KIF1C, CPS1, AFG3L2, TNFSF15, RAB33A, DHCR7, FASLG, KIT, YME1L1, EDN1, VPS13C, CXCR4, SPART, ATAD3A, NDUFB9, BAD, PDK4, TMEM102, TNFRSF8, PACS2, GFM2, MAPK14, APTX, OGDH, MYOT, COX8A, SIGMAR1, COXFA4L2, RAP1B, UCHL1, ATP5F1D, PKM, CRLS1, PARS2, MFN1, SLC6A3, PARP1, OPA1, UQCRFS1, CYCS, NDUFS7, TSPO, MAPT, HSPD1, CHKA, STUB1, NOS2, MECP2, KRAS, BID, ANXA5, SCO2, RAB39B, KIF5A, PHB2, PHB1, BSCL2, MRPL12, SLC25A4, DNAJC19, PNPLA8, TECPR2, DIABLO, SLC16A7, MRPL44, PIK3CA, NDUFV2, ATP5F1E, TANGO2, NDUFAF6, OLR1, DHTKD1, IVNS1ABP, ATM, COQ2, PLK1, DHH, MT-ATP6, FGF19, PUS1, TOMM20, GTPBP3, CASP3, UCN, LEP, UQCRB, FOXRED1, CTSD, AGK, SOCS2, HSP90B1, PNPLA3, FBXL4, PMAIP1, TNF, MARCHF5, CXCL14, HACD3, TRMU, SLC25A15, ATP13A2, FDX2, PRKAA1, SIRT2, PSMD2, ERAP2, COQ8B, EDNRA, NDUFB10, REEP1, MAP1LC3A, LGALS4, HSP90AA1, RNLS, DIAPH1, GAPDH, SLC30A10, HK1, EZR, BBC3, PIGY, POLGARF, DDIT3, PRKN, TYMP, NGLY1, EIF2AK1, APOL1, RALBP1, PDHX, EGLN1, FH, CHCHD4, MT-ATP8, DPP4, CASP9, DNAH8, NPPB, NDUFS3, CACNA1A, VHL, IGF2, MECR, MTRFR, MAPK8, LMNA, COX6B1, DHX30, PTPN1, DGUOK, YAP1, HSPA4, MCL1, RBP4, COA5, NDUFAF3, HTRA2, NDUFS6, CDK1, CACNA1B, VARS2, MT-ND4, TGM2, APP, ELAC2, STARD3, BECN1, XDH, CHEK2, AIFM2, ATF4, FIS1, CASP7, TIMM8A, CYP21A2, TSFM, MYC, DMD, DNA2, SLC25A26, ATPAF2, FA2H, MT-CYB, RUNX1, CREB1, LRRK2, NRF1, PRKCA, EIF4EBP1, SSBP1, COQ8A, MAOA, PDX1, MAPRE1, PNPT1, KYAT1, XPC, IL13, AGTR1, LRPPRC, ECHS1, NADK2, CCND1, DAZ4, ISCU, NOTCH3, TIMM22, MTO1, SUGCT, SOCS1, SURF1, HCCS, CRAT, NDUFAF7, CKMT2, SUCLG1, COQ9, HSCB, NDUFS4, TFB2M, CYBB, MGME1, SLC2A4, JAK2, CLPP, ATG4D, AKR1B1, FANCI, HSPA5, NDUFV1, RYR1, NDUFC2-KCTD14, COX20, IRS1, PDIA3, NDUFB8, GLRX, BNIP3, NUBPL, AARS2, PRDX4, RLBP1, SIRPA

Column: 41598_2025_8893_MOESM2_ESM.csv--gene
Genes (265): FGF2, MTO1, TXN, HMGCR, TSFM, MRPS7, SIRPA, PARL, NFE2L2, CASP9, MIEF2, GFM2, AKR1A1, PRDX3, RARS2, HMOX1, TRPM2, KIT, TMEM126B, FLAD1, CASP3, PLEC, TYMP, PINK1, RNLS, STARD3, PACS2, RAI1, APP, GPR55, CXCL8, PRDX6, PTPN1, HSPD1, STUB1, PRIMPOL, SQSTM1, TERT, IRS1, LIG3, SLC30A10, TRIB1, ULK1, MAP3K5, ISCU, CDK5R1, RNASEH1, CYP1B1, TIMM22, FASN, MTFMT, NDUFS2, SLC25A42, IL17A, TNFSF10, MAPK8, FASLG, ENDOG, SOD1, NDUFS4, FH, ABCA1, NUBPL, SPG11, DHTKD1, YARS2, UBA52, GSTK1, NBR1, MTERF2, POLRMT, MFN1, COX14, SLC25A14, NDUFB9, GSK3B, HSPA4, RIPK3, NDUFAF1, PLA2G2A, NDUFAF2, TK2, CAT, MECR, TGFB1, FOXO1, NPPB, CNR2, ALDH2, SIRT3, IGF1R, EARS2, PPRC1, COX8A, SLC25A26, COL6A1, NPR3, CSF2RB, NDUFB3, ALKBH1, ST3GAL5, BCL2L1, CS, SUGCT, BCL2, TRAF6, CTSB, GOT2, EGR2, ANXA5, ERAP2, TFB1M, RCAN1, STK11, EIF2AK1, ERN1, SLC25A10, TANGO2, THBS1, NUDT1, BIRC5, RAC2, EGLN1, NOS3, TMEM102, COX5A, MGME1, FAS, AASS, GAPDH, NDUFB8, LGALS4, TIMM8A, FXN, STK4, DIAPH1, GRSF1, DPP4, SIRT1, TOP1MT, XPC, SLC12A2, PRKCA, KMT2C, PLA2G6, DDHD1, LIAS, PTEN, CD47, PDK4, PUS1, COX6B1, DHCR7, TRMU, CTNNBIP1, SCD, PDSS2, ABL1, SESN2, NR1H2, NDUFAF7, TOP3A, DMD, MTERF1, PPP2R2B, QRSL1, SLC25A4, CEBPA, TXNRD1, TIMM50, ACACA, CYBB, RLBP1, SP2, CFLAR, SIRT5, PDK1, EIF4EBP1, CYCS, NFU1, DNAJA3, PLK1, BECN1, SP1, CHEK2, ATG4D, MAPK14, CHCHD10, PPARA, SLC25A15, CDK1, MIEF1, IL1B, DNA2, VDAC1, ETFDH, TUBB4B, STAT3, ACTN3, NADK2, OCRL, DNAJC19, NOTCH3, HTRA2, GFAP, MPC2, OGDH, FBP1, FGF21, FA2H, AKT1, NDUFB11, TIMMDC1, EIF2AK2, COA5, PSMB9, FAH, SLC25A12, FANCI, CHKA, GFM1, HUWE1, APOL1, HSP90AA1, LETM1, CISD1, DECR1, COQ6, CDK5, ISCA2, ITM2B, EDAR, HIF1A, AP4M1, NARS2, CARS2, GPD1, MCL1, AIM2, OGG1, PMAIP1, VPS35, HARS2, TACO1, MPV17L, MYC, PDSS1, KIF5B, WARS2, CASP1, TP53, ERLIN2, BCS1L, ITGB5, SNCA, REEP1, NLRP3, COX10, ALDOA, TRAP1, PDX1, DNAJC30, COX15, SLC16A7, FIS1

Column: 41598_2025_8893_MOESM4_ESM.csv--TF
Genes (44): IRF1, GATA6, LDB1, ZNF384, RUNX3, E2F4, MCRS1, MYB, SP1, VDR, IRF4, STAT3, FOXA1, KMT2B, MAZ, TBP, NRF1, ZNF148, TBXT, AHR, RUNX1, NFKB1, FOS, ESR1, SMC3, PHOX2B, BRD4, CEBPA, SPI1, CDK9, OGT, GATA4, KLF9, TRIM24, EBF1, POLR2A, HDAC1, CEBPB, EGR1, TP63, FOSL2, HMGA1, GRHL2, JUND
